Paper: PMC11775471
Gene lists read by software from the paper's tables and supplementary files (Rummagene). Names were converted to human gene symbols, whatever the organism studied; row order is not kept.

Column: oeae106.nxml-Table_2-Gene
Genes (11): ACAD9, ACADL, AOAH, ATN1, CDRT4, GSN, LTBP2, MYOC, NUBPL, PGPEP1L, SYNE1
